Paper: PMC10559315 (part 1 of 7)
Source: Rummagene, which extracts columns of genes from supplementary tables. Genes are given as human symbols even where the study used another organism, and not in the table's order.

Column: NIHMS1928283-supplement-5.xls-c2_not_c3c8_DAP_linked_genes-Closest_gene
Caption: importance of host chromatin remodeling for cell activation, proliferation, and apoptotic resistance facilitating immortalization (**Table S4**)
Genes (588): KMT2B NME8 GLIS1 ST7 ERCC4 TOMM20 IRF2 OR1F1 CACNA1D ALPK2 RPL39 PREX1 ABHD3 DUSP2 TMEM121 ACTR3 ARMC2 SELPLG NFATC2 CIRBP KCNN3 SSU72L5 SPRED2 ANKRD28 HSPH1 NR2C2 MAP3K14 WASF2 ZBTB38 VOPP1 CCR9 SP3 GDF15 SLC1A1 CAND1 NBPF1 DUSP4 ODF1 EDNRB SLC7A10 NCKAP1 LPIN1 MAGEB2 MSN OFD1 INPP5F KLF3 HAPSTR1 GPER1 DPF1 TSPAN2 KCNS2 IL10RB MTSS2 MC2R AOPEP DPF3 KCNK9 NMUR1 MAN1A1 CUBN NFE2L3 CLDN20 ACSL6 IL10 NRN1 CLIC5 MYC CD300LB MTMR3 ABTB2 POLI TPRG1 APCDD1L MED12L DUSP16 TNNI3 FCSK ASAP1 KLLN ABCA6 SAXO6 RHEB NIFK ESR1 CST7 CDC42EP3 KIF5C GATAD2B RPLP1 TMEM61 ABHD2 FNBP1L HNRNPA3 SUPT3H PCSK6 KIF6 MRPS23 IQGAP2 DCUN1D4 OLFM2 AGTR2 MEIS3 PIP5K1C UGCG ANKRD46 CYTIP CHI3L2 ABR IGF2R SGMS1 SCYL1 MRPL39 CADM1 MYCBP2 LYL1 MEF2A NEUROG2 RAB44 NR4A3 KLF9 ILRUN GUCY2F NOL11 ASXL1 ANGPTL4 HDAC4 ICA1 SCUBE2 TERT ACYP2 MRC2 ARHGAP23 BCAT1 ASMTL SRR SEMA4A MUC12 ATP6V1G3 SCARB2 PANK2 CPEB3 CHST2 APOBEC3H ADAMTS12 KSR1 FBXL14 TANK RAB35 CLEC16A TNFSF14 SOX4 SLC38A8 CSMD3 PPARGC1B FNDC3B UTP11 NR2C1 SARAF TNFSF13B VKORC1L1 KCNRG SLC22A31 SH2B2 JAZF1 ATXN1 RAB11FIP1 DAPK2 LHX2 COMP CBLB SCARB1 WWP2 DNAJB5 NUP93 NT5C1A GPR174 MGLL CLINT1 FARS2 HKDC1 MNAT1 RFC1 CELF5 SLC35F5 ICAM5 THOP1 SGIP1 MAPK6 FOXC1 ZFTRAF1 NACC2 RAPGEF2 SMIM36 EIF1 SDCCAG8 EXOC3 KIF13A WHAMM EEPD1 ID2 ZFP36L2 TMEM198 HERPUD2 EFNA5 HNRNPL TNFRSF17 NEURL1 GPR25 JAK2 GPR35 ZC3H12C STK39 AP1G1 RNF152 TRADD TRIB1 TP53I11 CAB39 SNAI2 GNA13 SUB1 FAM117B PROK2 CARM1 GARIN3 ITGA4 LARP7 IRF2BP2 CRNN ACSL3 NFKBIA NTN1 TXNDC5 GLDC PREP RANBP3 GRIK4 EGR2 SOBP PTTG1 PTMS EHF STK17A SMNDC1 CYRIB WDR18 THBS4 LIAT1 TRAF3 SLC8A3 NCK2 MAP3K13 LPAR3 KAT6B NASP GABRR2 TYMS MSI2 RREB1 FIBCD1 CERS6 LGSN RDX DCAF17 PALM SYNCRIP TXN PMF1-BGLAP SMAD7 FBH1 COPS8 AZIN1 MUC17 RXRA SPARC SLC6A9 FOS PUDP WNT16 RPA1 FAM3D EPC1 NXPH3 ISCU CHGB COQ2 ST3GAL4 MKX SLC7A11 S1PR2 MRPS18A CRADD CDK5R1 TREH GAS2L1 EEF2K GAL3ST2 DAGLA TLNRD1 COG6 EPHB1 CDCA7 BEND6 DHRS3 BUB3 TCEA1 MAPKAP1 KLK4 PLEKHA7 IL6R DYNLRB2 MRPL36 ANKRD1 CBX8 ASAH2 DLX2 KLF6 FNIP2 PSTPIP1 GALNT18 SRGN ACVR1B ZC3HAV1L ZDHHC14 UST CXXC1 PNMA1 TNFRSF8 HNRNPLL SSBP4 HIVEP2 CTLA4 UBASH3B EFCAB9 TP73 GPR55 SERPIND1 CTBP2 MYO7B CUX1 TES PNMA2 BBC3 ETS1 ZNRF2 CHD7 DEPDC1 RGS9 MYCBPAP KRT8 DGKG HS1BP3 PTTG2 SMIM20 PRKDC PITPNM2 SATB1 TNFSF11 OLIG1 CFAP99 SLC2A5 ARRDC3 GOLM2 PLPP2 ALOXE3 QPRT CCND2 EMID1 GPR137B MMRN2 RTTN S1PR1 RASAL1 TOPBP1 AAGAB TTLL12 DNAJC15 NEU4 PDCD1LG2 FAM161A F2R AACS CHMP6 CDCA7L TOB1 SLFNL1 RPL39L INPP5A KIF13B SUN1 LMNB1 BOD1L2 CASP7 GJA10 CD164 NDFIP2 MARVELD3 AGPAT5 NUCB2 DNAAF3 CYTH1 PACS1 MKLN1 BCL2A1 KIF14 SCAMP2 RFLNB CNTNAP1 LGALS3 CEBPD CD86 OXER1 CCDC167 ZC3H14 MFAP5 HMCN1 PCMTD2 ZFP36L1 DYNLT4 WDR26 SPRY2 NBAS PRDM10 INTS7 SOX9 GPR4 COMMD1 RNASEH2B CPEB2 TNIP1 SLC5A5 MSX1 SLC43A1 DUSP22 CUL1 ARHGAP5 TCF7 ZDHHC21 UBASH3A NID1 HSPA4L B3GNT2 ADORA2B TMEM130 RBM26 B2M EVI5L PDIA5 BATF3 AGTR1 CTSB TTI1 COL15A1 TRAPPC12 CHST7 FGF2 SLC25A46 B4GALT6 SLC15A4 PTAFR RIMBP3C EMX2 AMFR MICALL2 KLHL6 ADTRP STEAP3 ACOT7 SMYD3 CIBAR2 SLA CCR7 SIPA1L1 NAMPT PDGFA RNF19A QPCTL CEBPB EML6 TRIP12 DCUN1D3 MAST4 TINAGL1 TRPV2 TRIOBP PTPA PAQR8 MKI67 HIC1 RGS3 ADGRD1 RAB27A PDGFB DCAF12 AK4 CD9 TAF1B LIPH IKZF2 GADD45G TOX2 ELOA SPC25 LAMP3 PCDHGC5 OAZ2 PIM3 GATA3 IFNA1 MAN1C1 GNA15 MED13 MMS22L PDE4B LMO4 ITGBL1 TJP2 JAK1 FOCAD CD226 ACSM6 PRDM1 DDX10 MRPS10 TMEM158 IL1R1 GPR15 NLRP3 OSGIN1 TEC FRMPD2 NPPC TERB2 GIPR MTDH MANBA APOBEC3A ACSL1 PRR7 CYP26A1 ZNF710 PDE4A POC5 RNF169 SPIDR AHRR CPD TMEM242 TRABD2A SPATA13 DMAC1 SPRY4 NECTIN2 DOCK2 TNFSF10 STAT4 AICDA LANCL2 HECTD4 ADRB2 TNP1 VARS1 DUSP29 SHQ1 LRRC26 REL NCOR2 MRAS NKPD1 TOM1 RASA3 TMEM268 SLC7A14 FJX1 ZNF878 IL2RB ARHGEF12 RPA3 CREBRF B4GALT1 DMRT1 FGR CD22 TRIM2 E2F8 LRRC8E IL12B

Column: NIHMS1928283-supplement-5.xls-c2_not_c3c8_DAP_linked_DEGs-ABHD3
Caption: importance of host chromatin remodeling for cell activation, proliferation, and apoptotic resistance facilitating immortalization (**Table S4**)
Genes (151): NCK2 TET3 HERPUD2 EIF1 WASF2 MAPKAP1 OFD1 AGPAT5 SCARB1 MMS22L ELOA RPA3 ST7 PMAIP1 IL10RB CPEB2 ANKRD46 CDC42EP3 TOPBP1 GATAD2B RREB1 RDX CYTIP STK17A BCL2A1 MANBA GUSB NUP93 HSPH1 PIM3 GNA13 AFF1 JAK2 CAND1 RBM26 SLC7A11 AHRR TRAPPC12 AZIN1 INTS7 TNIP1 DUSP4 LGALS3 SUN1 MYCBP2 NFKBIA MRPL39 SDCCAG8 SLC35F5 IRF2BP2 TCEA1 MYC NIFK CIRBP FOCAD AK4 SSBP4 ZBTB38 BUB3 AMFR INSR CCND2 MKI67 CREBRF RTTN CD226 NEK6 LY75 CD86 EXOC3 COMMD1 GPCPD1 PHYKPL DCUN1D4 HIVEP2 ASAP1 SRGN CD164 TYMS NASP STAT4 JAK1 GPR137B ZFP36L1 CLEC16A LAMP3 CARM1 KSR1 TES RPL39 MAPK6 IGF2R HNRNPA3 PDCD1LG2 ABR LMNB1 SLC15A4 RFC1 ANKRD28 MKLN1 DMAC1 GPR174 MEF2A PANK2 LPIN1 SMNDC1 ASMTL MED13 MTDH WDR26 DUSP22 LARP7 TNFRSF8 NR3C1 SGMS1 TOMM20 CCDC167 DDX10 ASXL1 PRKDC RHEB PTTG1 TRIP12 EEF2K RPA1 SLF1 B3GNT2 HNRNPL TEC TANK RNF19A SMYD3 ACSL3 IKZF2 PDE4B RAPGEF2 RPLP1 UST ZFP36L2 CDCA7L DUSP2 RNF34 SLC25A46 SMAD7 PUDP CASP7 PREX1 ARHGAP5 NCOR2 INPP5A ZC3H12C

Column: NIHMS1928283-supplement-5.xls-c2_not_c5_DAP_linked_genes-Closest_gene
Caption: importance of host chromatin remodeling for cell activation, proliferation, and apoptotic resistance facilitating immortalization (**Table S4**)
Genes (848): ITGAM FOSB KCNRG HIVEP2 NID1 HS3ST3B1 CHD1 RABGGTA RGS10 PRDM1 CSNK1E CD44 FKBP5 RASA3 GADD45G CABLES1 MAPRE2 TRIM2 ACKR3 EIF4EBP3 S1PR1 ARFGAP3 CYRIB REL IER5 NOL4L SPIDR LRRC26 THOP1 E2F8 STUM PLXNC1 WWP2 CXCR4 CASP7 SUN5 TTLL12 MAN1A1 SLC43A2 APOBEC3A CASP10 JADE2 CEBPD MAX SC5D CETP CBFA2T3 BATF ENSA LRIG1 LSP1 WASF2 DGKG CD9 ZNF823 EEF2K DNAAF3 ZNF563 LMO4 CPEB3 RPTOR BCL2A1 AGMAT ETV6 DOCK2 BRF1 ARHGAP23 CPEB2 PDGFB PIP5K1C STARD5 ANGEL1 HLX PAQR8 AKAP11 HAPSTR1 GNG7 CAND1 NFATC2 ZC3H12A DTHD1 EMX2 ERGIC1 DPP7 DPF1 NCR3 NCOR2 SDK1 ST7 PTPRS PIN4 TGFBR1 SNX10 PADI1 PIM3 CRYGS LSS NCK2 ROR2 GMPR RNF152 TLR10 NFATC1 RAB5IF PREX1 HIC1 TMEM61 LSG1 SDC3 MSI2 CX3CL1 CDC42EP3 MAML2 TTLL2 MKLN1 TMPRSS6 ANKRD1 KCNC3 F13A1 PALM TNP1 STRIP2 NLRP3 EMP3 IL12B COL15A1 ROPN1L FNIP2 ASAP1 STK17A SLC8A3 XCR1 GRIK4 GLDC MZT2B GNG2 JAK1 GDF15 PPARGC1B NIFK ZDHHC18 PTTG1 NTMT1 BCL11A EFCAB9 RANBP3 A4GALT TYW1 KLLN DDX10 MEF2A SRMS SLCO4A1 LANCL2 NBEAL2 TNFAIP8 ACSL3 LRRC32 ZBTB38 CDCA7L HIPK2 FNDC1 FTH1 ZNF878 SPRED2 FGR DMRT1 BLK ST14 FEZ1 UBAC2 HMCN2 ARHGAP5 NAMPT SIGLEC10 ZNRF2 MMP7 SLC45A3 PKD2L1 MRC2 CLCA4 UBASH3B BEND6 CAPN2 AGTR2 SYNPO SLC2A5 RXRA PRKDC RAB22A GP6 GRK5 PTK2B SRGN NR3C1 TPCN1 NKPD1 MOB2 MANBA GPR15 RYK LRCH1 TMEM242 DBNDD1 PTMA FLNB CEBPB MPC1 KSR1 RHOB CUL1 RNF144B UTP11 PRKD1 TJP2 CREBRF RGS9 MARVELD3 CELF5 CLEC16A SMAD7 PTGES2 INF2 MYH9 PNMA1 LGMN SMAD6 PTGIR ZBTB32 DAGLA WWC1 MYO1E SIK1 AGO2 NTNG1 SNX2 GARIN3 MYC FAM3D GGA2 HIVEP3 BATF3 SMIM36 QPCT TNFRSF18 SDE2 UBE2Z SEMA4D CPNE7 ADAMTS12 TRAF1 SLC26A4 SMC3 CCDC88B TNFSF14 AMZ1 NBPF1 ARL4C CADM1 NME8 MARCKS MB21D2 NTN1 ESR1 MUC12 CHI3L2 ITGAX OR2AJ1 LARP7 GCSAM CYB561A3 NLRC5 ETS2 NCR2 IGF2R DUSP2 CGNL1 BCL10 NKRF SAXO6 CHRAC1 CLN8 BCAR3 CCL22 TOPAZ1 RIPOR2 VKORC1L1 OXER1 ATXN1 SATB1 TSPAN5 PRRT3 PALM2AKAP2 HSP90B1 LPAR3 YWHAZ SMIM2 BACH1 MSX1 TRIOBP RFX2 CCND1 DEK SSBP4 SGIP1 CTSH PGLS CHST7 KCNS2 RIC1 SEC61A2 DUSP4 FUCA2 SLC6A9 PFKP ELOA RRM1 CD72 ITGAE NUP93 COQ2 EBF1 ADRA1B WDFY1 MS4A15 SLC19A1 SREBF2 TMEM266 NUB1 LIPH DNAH7 B3GNT5 ANK2 RIMBP3C USP12 CCND2 SYNCRIP ALOX5 CD37 MFSD6L C1orf105 SH3GL1 TNFAIP3 EXOC3 SMNDC1 HLA-DOA GPR68 TNIP1 ACYP2 NKX6-3 MTMR3 FADS2 TRIM7 FRMPD2 NDUFV2 BCAT1 ZNF486 MRPS10 EPS15L1 GSDME TMEM130 TCEA1 TMEM158 MS4A7 KMT2B ZFP36L2 KLF6 IRF2BP2 DHRS3 GNA13 ZFP36L1 TCTN1 RGS14 ASXL1 CRK CYBB CLDN20 PTP4A2 SPRY2 LMO2 DNASE1L3 DNAH1 CAMK1D TCTA SMIM14 SDCBP RUNX1 SEC14L1 TMEM63B ZNF280B LPO GUCY2F NEU4 ANKDD1A TUBD1 ZDHHC14 PTPN7 COG6 NFAM1 LPXN MIMS1 PMAIP1 HRH1 VANGL2 TNFRSF8 SASH1 CD83 PIK3CD RFLNB ID2 HHAT CD53 IL6ST SPATA3 NFKBIA SMIM20 PIK3R6 ASMTL AICDA FCRL4 TNFSF10 PTTG2 KCNK9 PASK PDCD4 HPCAL1 FAM161A PRLR MMS22L ALPK2 MDGA1 SLC35F2 ARID3B DESI2 SMAD3 HECTD4 ADGRD1 GRB7 SAMD4A TMX1 TRAPPC12 PRDM10 PREP ARHGEF3 KLHL42 GAL3ST2 CCDC57 TSPAN2 LETM1 ZFTRAF1 DUSP10 MRPL39 GATA5 CARM1 ILF3 CHGB CAB39 MLEC BCAS1 PNMA2 MAST4 TMEM273 TGM5 ANKRD46 GPER1 ANP32A RNF169 SPIB TCF7 KLF3 SYT17 ZBTB10 IL19 ZNF608 TBC1D14 TRAF3 HDAC9 RAB35 APLF CYTH4 KLHDC4 SIGLEC8 MPG PKM IL21R LYL1 CD82 ICAM5 TESC SNAPC4 ITPK1 CD5 RREB1 SSPN MGAT5 BID ADD2 ICA1 ARHGEF37 TPRG1 GJA3 KIF13A CBX8 TP53I11 SCAMP2 RSPH1 METTL21A TEX35 CA5A FOXP1 TFEB STK39 CD22 ZC3H14 PEDS1 NAB2 BMP2K SIPA1L1 DNAJB5 SGPP1 MRAS RTTN AHRR TPCN2 ZMAT3 ARHGAP24 SPRY4 IQGAP2 MYCBP2 ADRB2 PTGER2 EPM2AIP1 PDE3B IL6R DNAJC15 PPM1M UGCG WSB1 TAF8 GPR31 ZNF722 NFATC3 PDE4A AMPD3 BBC3 PLEKHB2 PXDC1 IFITM3 B4GALT6 UBASH3A SORL1 ANAPC7 CD69 IFNA1 PSTPIP1 CD58 PDGFA PBX4 DUSP16 NT5C1A TNFSF13B MPEG1 OR2B11 VWA7 EGR3 ZBTB43 CD248 IL7 OLIG1 IL2RA FNBP1L CD164 RNF19A SCIMP ABCA6 DNPH1 SH2B2 G0S2 APCDD1L BAIAP2L1 KCNQ5 LONRF3 PPIF RASAL1 CNKSR3 PDSS1 NPPC ARC FURIN HDAC4 NCS1 MYBPC1 ADAP1 RGS3 MC2R TNFSF11 ZDHHC21 SP100 KLHL23 RDX HECA TMEM181 TPT1 RAB11A LAMP3 TLCD3A ARF6 CHD7 POLI INTS7 CYTH1 YKT6 LRRC25 NFE2L3 SCUBE2 MAP6 NEDD4 SMARCE1 IRF5 WNT16 EPHB4 MCM3 SERPINB1 MYLK4 ST6GAL1 AKAP13 OSGIN1 IRF2BPL LAT2 DRC8 LRRFIP1 MSGN1 MFAP5 VCPKMT BACH2 TINAGL1 AMER3 FCSK IL1R1 TES MAP3K14 PHLDA1 SNX9 HNRNPLL ENPP5 NDFIP2 ARRDC3 CD86 TOX2 EBI3 FAM76B STAT4 GPR137B LHX2 TBC1D7 DMAC2L IL40 ACHE CPD KLK4 AZIN1 CLIP2 RUNX3 NEK6 MBP CEACAM16 SGK1 TLE3 SLF1 DOCK8 STIM2 NEB FAM53A WEE1 GJA10 OLFML1 SIGLEC15 SERPINE2 TNFRSF13B MS4A14 SOBP ERCC4 FOXC1 WDR26 BOD1L2 EEPD1 RAPGEF1 FIBCD1 SLC7A14 JUND RGCC CXCL13 ADO CD99 MATK SGMS1 MICALL2 JAZF1 IRF2 SLC7A10 OR1F1 CIBAR2 EGR2 SLC15A4 NANOS3 PIKFYVE MRPS23 FRY SARAF GPR4 PTAFR COX8C BCR HMCN1 GNA15 SPACA1 CD34 DYNLT4 EMP1 DYNLRB2 BHLHE40 ZNF217 MMRN2 APOBEC3H RPLP1 SLC41A2 UACA CHMP6 FAM117B NAIF1 LPCAT1 FYN CUX1 NFAT5 VAV3 THBS4 FGF2 DMAC1 NOL11 FOCAD GPT2 STK40 PCBP1 PUDP GAPVD1 TEC PCDHGC5 KIF5C TANK ODF1 OLFM2 TERB2 DAP BICDL1 TOMM20 SARDH GDPD5 DUSP22 INPP5A ACAD9 FBXL14 ZNF775 SCNN1B MAPKAP1 S1PR2 IER2 ABR NEURL1 SOX9 COMMD10 EMID1 ZMIZ2 CNTNAP1 ETS1 ABI3 ERCC6 ASAH2 SLC9A1 PANK2 PIGT ADAMTS7 USP34 SEPHS2 COX20 PADI2 LY75 SERPIND1 ZEB2 UST P2RX5 DUSP29 S100A2 NR2C1 INAFM1 ADD1 TRIM37 HNF1B SNX11 FAM167A TRPV2 KRT8 IL2RB ZC3H12C ABHD2 IDI2 SEC62 ST3GAL1 NAGK EPC1 SH3PXD2A AUH GAS2L1 BCL2L11 PARVB SCARB1 WHAMM ADTRP DCUN1D4 PON2 PLA1A KIAA0040 PCSK6 ABTB2 JAK2 CACNA1D EML4 SMYD3 ANXA11 CDKN1A SCYL1 SLC25A51 FXYD2 MAD1L1 P2RY8 N4BP3 TOB1 FTL CCDC167 MUC17 MED13 LSM6 PROK2 SIRPA GPR132 TRMT61A CHD3 VGLL4 SLC43A3

Column: NIHMS1928283-supplement-5.xls-c2_not_c5_DAP_linked_DEGs-ABI2
Caption: importance of host chromatin remodeling for cell activation, proliferation, and apoptotic resistance facilitating immortalization (**Table S4**)
Genes (311): NEK6 CLEC16A PIM3 PIP4K2A AGPAT4 MACC1 FILIP1L DYNC1I2 DNPH1 SPIDR ETS1 CHD1 NIPA1 CHST7 PIK3C2B CCDC125 ABR USP34 AKAP11 CCDC14 SLC9A1 CAMK1D FYN RAB9A MSN THADA NOD1 ANK2 RAPGEF2 TFEB CREBRF USP12 NUB1 DEK DNMT3A TMEM131L CTNNB1 ERAP2 GATAD2A TNFRSF1B IKZF3 ST7 SIPA1L1 FEZ1 CELF2 APLF PSMA6 RNF169 COA1 SLC35F2 SUSD1 ZFHX3 TOPBP1 BID MAP4K3 ARHGAP26 PRKCE RFX2 MOB1B FMNL3 RREB1 SERPINB1 TCF3 ST3GAL2 GOLGA8A ADIPOR2 EVL TPM4 NCK2 ANKRD36C IL7 CREM DUSP10 ERCC6 HDAC9 THUMPD2 MYCBP2 PRKDC SERPINB9 ZFP36L1 SUSD6 CAMSAP2 FAM161A ZDHHC21 MAPKAP1 PRAG1 TRAF5 RPTOR GPR137B MAPK6 EXOC6B ZNF710 DDX10 RXRA TNIP1 BCL2 CAST NR3C1 SLF1 SNX10 MANBA EHMT1 ASAP1 ZC3H7A ACTB TANK KLHL23 NEDD9 UACA GNA13 ALOX5 CD22 NFATC1 WSB1 MEF2A KANSL1 RAPGEF1 IQGAP2 NCOR2 GALNT1 UST HTT ARHGAP17 UBAC2 FAM120B NEDD4 KLHL42 RYK ARMC9 NLRC5 MAML2 TNFAIP3 CD58 SPIB ARHGAP5 ARHGAP24 FCER2 SERTAD2 PLCL2 LPXN REV3L ATP1A1 PATJ URGCP CLN8 RIPK2 SLC15A4 SGPP2 TEC SYNJ2 TLR10 BASP1 FTH1 PPP4R3A UGCG MGAT5 ZNF608 IL6ST PXDC1 CCDC28B ARHGAP31 FOCAD DUSP2 MNAT1 FLNB DENND4A LYN SCARB1 TRAF3 LRRC8D IER5 RUNX3 PDSS1 SDCBP HES1 IRF2BP2 ZC3H14 PIK3CD ITPK1 IRF8 CORO1C EEF2K BATF MBP CCND2 RACK1 MYC XPO6 SAMD4A HECTD4 SMS NASP WDFY1 SMIM14 SLC75A1 GCNT2 GSTP1 IQSEC1 LY75 GPR132 CYTH1 HPCAL1 FKTN MYO1E LSS GCH1 MIMS1 ZBTB43 POM121 CYRIB HLA-DQA1 MAPK1IP1L AGK CD44 SLC9A8 NAMPT IL21R ZNF43 GNG2 ACTG1 LPCAT1 SPAG1 VOPP1 AMFR BBS5 TXNRD1 GADD45B HSPB1 IL4R MAD1L1 NFAT5 ANXA11 RPLP1 KSR1 ATF3 ANXA4 WASF2 TGFBR1 MAPK1 ARHGAP25 CLIP2 MVP LRCH1 RTTN KIF13A STK17B CD82 SLC43A3 INPP5A DNAJC5B KLF6 SEC61A2 COMMD1 SYNCRIP BCL2A1 ZNF121 PARVB ATG4C TRIT1 INTS7 CAND1 JARID2 NOP53 CDC42EP3 SH3PXD2A AGPAT5 TMEM131 NAP1L1 IGF2R RDX MLLT3 RNF19A VCL SREBF2 NOL10 CARD11 COMMD10 NUP93 CD274 HEATR1 PDCD4 CBFA2T3 REL SNX2 AHNAK MYO1G ARID5A RNASEH2B PHPT1 SH3BP2 CTSH LAT2 LRRFIP1 DUSP22 VAV2 NUP160 RAB11FIP1 STK3 PKM SMYD3 ETV6 MARCKS PTK2B TSC22D2 RAB11A SMC3 SLC41A2 BMP2K PIK3AP1 MYH9 IFNGR2

Column: NIHMS1928283-supplement-5.xls-EBNALP_c2_not_c5_DAP_DEGs-ACKR3
Caption: importance of host chromatin remodeling for cell activation, proliferation, and apoptotic resistance facilitating immortalization (**Table S4**)
Genes (113): RNF19A DNAH7 HIVEP3 DMRT1 CLIP2 GARIN3 TOPAZ1 TANK BCL2L11 EGR3 STAT4 IL19 ZBTB38 TNFRSF8 GAPVD1 TMEM181 NLRP3 DNASE1L3 BHLHE40 CLN8 INTS7 PTPN7 TNP1 ZDHHC14 BATF3 PAQR8 NEK6 AUH NME8 LHX2 MGAT5 ZFP36L2 SASH1 ANK2 EBF1 ZMAT3 PCBP1 GADD45G GLDC NKX6-3 IL6R USP34 DMAC1 SP100 ARHGEF3 TFEB FAM167A CHI3L2 APLF TINAGL1 KIF5C CXCR4 CD86 G0S2 DRC8 IL7 ROR2 MAN1A1 SMIM14 CEBPD GPR31 ZNF608 THBS4 MB21D2 NCR2 QPCT ZBTB10 TNFSF10 CHD7 DTHD1 MLLT3 OR2AJ1 CD58 NR3C1 SEMA4D BEND6 PUDP IL1R1 TCEA1 CDC42EP3 FNBP1L TLR10 PNMA2 BLK EXOC3 FOCAD GPR137B PRKDC NAMPT HIPK2 ANKRD46 UST CLCA4 KCNK9 PRLR ADAMTS12 MKLN1 AMER3 KCNH1 SGIP1 VAV3 ROPN1L CRYGS SOBP TGFBR1 ICA1 HLX ID2 DUSP10 MANBA NAGK LSM6 TNFRSF18

Column: NIHMS1928283-supplement-5.xls-EBNA2_c2_not_c5_DAP_DEGs-ACKR3
Caption: importance of host chromatin remodeling for cell activation, proliferation, and apoptotic resistance facilitating immortalization (**Table S4**)
Genes (123): EBF1 FNBP1L LRIG1 CXCR4 HIPK2 DNASE1L3 HNRNPLL NCR2 SYNPO CRYGS CCDC167 PNMA2 BLK GCSAM FOXP1 SLC7A14 ACSL3 JAZF1 PIKFYVE GSDME FKBP5 ST7 RIPOR2 CHI3L2 FUCA2 ZEB2 ADAMTS12 REL FOCAD TMEM130 FIBCD1 HECA QPCT JAK2 DAP FCRL4 ZBTB10 SDC3 ID2 USP34 AUH ARHGEF3 RIC1 COL15A1 HLX IL12B TSPAN2 HMCN1 OR2B11 SERPINE2 EML4 HRH1 STK39 SPRED2 AGMAT FNDC1 STAT4 GJA10 SNX10 UST PALM2AKAP2 HIVEP3 IQGAP2 LPCAT1 ROPN1L HDAC4 IRF2 C1orf105 UGCG FGR FOXC1 TOPAZ1 PCDHGC5 LAMP3 MLLT3 SLC26A4 SGK1 NBPF1 FAM3D S1PR1 NR3C1 ZNRF2 SGIP1 CHRAC1 CLIP2 SPRY4 AGO2 MSGN1 PIK3CD TNP1 ST3GAL1 MRAS MAST4 DNAH7 CHD1 SH2B2 ADTRP ICA1 N4BP3 TMEM242 F13A1 CLCA4 IFNA1 ST6GAL1 DCUN1D4 TTLL2 INTS7 CDKN1A GPR137B SOBP PASK MMS22L SASH1 BHLHE40 NKX6-3 LSG1 NAIF1 STIM2 SPACA1 ARL4C CUL1 IL6R COMMD10

Column: NIHMS1928283-supplement-5.xls-EBNA3C_c2_not_c5_DAP_DEGs-ACKR3
Caption: importance of host chromatin remodeling for cell activation, proliferation, and apoptotic resistance facilitating immortalization (**Table S4**)
Genes (109): CCDC167 PIK3CD TAF8 CDC42EP3 HIVEP3 ZMAT3 MSX1 TRAF1 SDC3 PTK2B MRPS10 CHI3L2 SARDH ICA1 PREP DOCK2 RUNX3 CAB39 SLC2A5 IL7 NCR2 UGCG N4BP3 ODF1 GPR31 HIVEP2 TOPAZ1 ANKRD46 FOCAD IL19 GPR137B IRF2BP2 PDGFA ADAP1 FAM3D ZFP36L2 CNKSR3 ST6GAL1 NID1 RAPGEF1 TRAPPC12 EGR3 KCNS2 GCSAM MSGN1 TOMM20 PTPN7 TNFRSF8 SERPINB1 GUCY2F SLC9A1 TCF7 ZC3H12A DMRT1 ID2 MAN1A1 UST NKX6-3 GSDME LHX2 MUC17 LETM1 AMER3 SPATA3 ADTRP TJP2 F13A1 FYN LMO4 GADD45G C1orf105 MLLT3 TMEM181 BHLHE40 PLA1A ADAMTS12 LPCAT1 LAMP3 S1PR1 HIPK2 EXOC3 TNP1 ZDHHC14 MARCKS YWHAZ DNASE1L3 INTS7 TYW1 TNFAIP3 ZBTB38 ANK2 SEMA4D VKORC1L1 S100A2 NEK6 CLIP2 MZT2B RGS14 TMEM130 P2RY8 IL1R1 GPER1 TFEB CUX1 RIC1 FGR DUSP22 EFCAB9 BLK

Column: NIHMS1928283-supplement-5.xls-c2_not_c4_DAP_linked_gene-Closest_gene
Caption: importance of host chromatin remodeling for cell activation, proliferation, and apoptotic resistance facilitating immortalization (**Table S4**)
Genes (1492): EDNRB IL19 EHF GMPR CHIC1 TMEM33 CHPF CSF2 RREB1 ARID1B KLF14 MS4A14 ADAMTSL5 CNKSR3 SLC7A10 SLC35F2 CD82 PPCDC MACC1 BCL2L11 GSDME RAB5IF KREMEN2 GP6 APOBR CEACAM21 MYL2 ARHGAP31 CDKN1A LY75 SDCCAG8 MNAT1 APOBEC3B ANK2 NDUFA12 CCR7 CD58 GRIN1 ZNF610 TENT4A CAMK1D SEMA4C GGA2 RIMS3 RNF216 BMP6 ZNF563 PDHX GNG2 DCAF17 SLC25A18 RPTOR GPR25 LRRC8C ANAPC7 PITX3 PLCG1 HINT3 EPB41L4B TRAF1 MCL1 DAP NLRC5 TOPAZ1 MC2R LPAR3 MBP TMEM63C EGFR HNRNPL APCDD1L CDH1 MAP7D2 ECHDC3 ZC3HAV1L DOCK8 RSPH4A NUP93 ZBTB7B AICDA IDH2 RRAGB INSR LARP7 IER5 WDR18 CD300A NIFK NBAS SRR SLC25A51 SOBP GPR148 BCAR3 CHST11 OSBPL9 VIM RAVER2 RPA1 TBC1D14 ZBTB38 IL6R STK26 TERB2 RIC1 WDR26 AHRR ABTB2 TCTA EEPD1 ACSL3 MKI67 GALNT1 LGSN DMXL1 CCDC88B RET THADA PBX4 FCSK SUN5 KCTD1 CDYL2 RGS10 RHOBTB3 ZNF486 SPRY4 PDIA5 NOL4L MAX CLIP4 TBC1D7 SLC22A31 TBXAS1 SMIM2 SLC9A3 PIM1 ASAH2 AFF2 ARID5B ARHGAP23 CHMP6 YKT6 NDFIP2 AKAP11 USP17L4 ALLC DNA2 ADGRD1 PTGIR CCDC88C GPCPD1 EXOC3 HCRTR1 SIGLEC15 SP100 FEZ1 CEBPD KLK4 LGALS3 KCNC3 EPC1 KAT6B NID1 PIK3R6 EML2 ITGAE ARHGEF12 LANCL2 VAV3 SPDYA RAB9A PDCD1 SERPINB1 ADA KIF13A MRPS18A EEF2K TMEM131L GATA3 DESI2 ITPK1 B4GALT1 NXPH3 PCSK6 NPPC AKAP13 HEY1 KIF5C SLC30A6 CERS6 NR2C2 PRKD1 ZNF804A TLN2 MYH9 PLEKHG1 SLC1A1 FILIP1L TCEA1 AGTR1 POLR2E KLF6 TNFSF14 RBM26 GARIN3 FMNL3 AKIRIN2 KMT2B MTDH RFC1 HCAR2 ABCC4 TIPARP SMAD7 GPR132 GPR15 SGIP1 AMER3 CPNE7 ERH RPLP1 WWP2 NEU4 ZC3HC1 DCUN1D4 B4GALT6 STAB2 FOXN3 LILRA1 TMEM266 TSPAN2 CR2 MMS22L EBF1 RIMBP3C MMP7 HNRNPA3 HHAT BACH1 CST7 FMNL1 PASK TMEM268 CD19 ATP8B1 DUSP2 REXO1 DNMT3A NCKAP1 IRF2BPL CYRIB MEF2A A4GALT ZDHHC18 ETS2 NEURL1 ARHGEF37 OSGIN1 MMRN2 ESPNL RXRA DUSP4 KCNG3 AMZ1 SERPIND1 KIF20B CHD7 DPF3 PPFIBP2 MATK ATP10A FLOT2 IL2RB POLI SMAD3 TERT CRNN PCCA WWC1 LPO TEC UBASH3B ZCCHC3 MFSD6L PTMA CREM PACS1 ARRDC3 NINJ2 CORO1C SREBF2 TNFRSF10A DGLUCY SLC1A4 CHD1 ESYT2 TMEM106B KCNQ5 PPARGC1B ESR1 PRDM1 MDM4 PFKP ABHD17C GUCY2F TUBGCP3 MED12L TFEB TGM5 ATF6B NAMPT MAGEB2 TES MRPS10 OR2V2 MAPK1IP1L ST3GAL2 SERP1 YWHAZ LGALSL MEF2C KLLN XYLB MARVELD3 ARFGAP3 DAAM1 MIDEAS HDAC4 GRIK4 THOP1 NECTIN2 ASAP1 POGK BID SLC22A5 GPR55 BRF1 HSP90B1 EHMT1 GLIS1 KCNK9 HECA VKORC1L1 IFNA1 IL6ST XYLT1 ROR2 FJX1 PHLDA2 ZPBP2 TNFRSF1B DNAH7 MPST ZNF627 PEX14 ACKR3 KRTDAP SPRY2 DNAJC15 SRC CD300LB SERTAD2 EPM2AIP1 RUNX1 EMP3 PITPNM2 GADD45G NUDT1 DMXL2 TRIM7 PLEKHA7 AOPEP RERE ADRA1B NFATC2 SAR1B G0S2 UACA MIIP DRG2 FA2H POU2AF1 RAD51B ARC MSI2 TNP1 H2BC14 KLHL23 RBBP9 SMS EP300 GYPC FAM167A INAFM1 GAREM1 TINAGL1 NACC2 TRIOBP GFPT1 FAM9C ITGAX CPEB2 CDK5R1 AAR2 NTNG1 LPCAT1 ETV6 PSMA6 XKR6 DTHD1 ZNRF2 DUSP16 AGPAT5 CTLA4 AHR ABHD3 SMC3 MYO1G ZC3H14 EGR2 MRPL39 LMNA HACD4 ALOX5 DUSP29 IL18R1 OR13H1 AP1G1 RNF152 MYEF2 PDGFB HVCN1 ATP6V1G3 GCM1 KCNRG JAK2 ABCG1 SH2B3 ARHGAP26 FRY FRMD4A MREG CYP26A1 CAMSAP2 FOSB ARL5C RB1 HMCN1 FOCAD ITGBL1 SNAPC4 MGLL HLX LMO2 CA5A NASP SPATA13 BFSP2 GTSF1L F13A1 CRK TXNDC5 SAXO6 ITGAM TESC POU5F1B NIBAN1 QPRT CHST7 PRRT3 AZIN1 RCBTB2 MRPL43 RAPGEF1 PLEKHG7 TICAM1 SUPT3H BACH2 NECAP2 SNX10 ADRB2 DNAJC5B CYBB HMCN2 TUBB3 MZT2A IGF2R B2M RAB35 SLC2A5 RASAL1 PEDS1 BLVRA CHRNA9 ZNF608 RANBP3 JAG1 ARHGAP5 MSRB2 AGTR2 TPCN2 PPIF SNX9 SLCO4A1 PROK2 ARMC2 THEMIS2 SLF1 PIK3AP1 INPP5A LRRCC1 CLIP2 PHLDA1 WHAMM RAI1 AHNAK CHGB CELF2 SNX11 EEA1 KSR1 ACAD9 TNFRSF13B GRAP SDE2 PLEKHB2 SLC29A4 ANKDD1A RBL1 NKX6-3 PTGER2 NEDD4 MYO9B RXFP2 CD99 SPRED2 PKD2L1 EQTN NMUR1 ENPP5 GNG7 P2RY8 SEC61A2 SCCPDH CDK5R2 CBX8 LY86 FOXP1 MAB21L3 NR2C1 AK4 CD38 ANXA4 PTP4A2 ARID3B GPR82 TMEM63B AP4E1 ZMAT3 GPR157 ANKRD28 PREP ZFP36L2 STAT4 USP34 CD40 LRCH1 LAT2 ZNF823 DAPK2 OXER1 IRF2BP2 HIVEP3 CYTIP E2F8 BATF ZNF878 PRR5 ADAP1 ARHGEF3 PNMA5 ZNF597 CCR9 RAB31 TREH RHOB VCX3A EMX2 TENT5C SLFNL1 SLC2A9 ZFYVE28 ZC3H7A PIKFYVE SMIM20 CD34 DNAAF3 TXN2 LIAT1 RNLS CD70 CYTH1 MICALL2 IL10RB SMCO4 ST3GAL1 CAST NCOR2 MYBPC1 SOX9 ATXN7L1 CHRAC1 SGMS1 HIVEP2 SLC35F5 ABHD16B FRMPD2 ST6GALNAC4 LPIN1 PLEKHH2 INPP4A COX8C NAP1L1 CBLB HMOX1 GIPR RYK HIVEP1 DCUN1D3 NCS1 DGAT2 PUDP NRN1 RUNX3 CALML3 KCNIP2 AMPD3 MGARP LCN15 PLK1 TMEM273 GALNT18 EMP1 ADORA2B HIC1 RAN TAF1B COPB2 COG6 KLHDC4 FBXL14 SEC61B PRLR ILRUN ZNF710 HYKK TP73 XTBD1 BOD1L1 MAPKAP1 NEUROG2 LTA TOMM20 FAM3D AP3B2 RAB11FIP1 TRMT61A ADA2 CFD FBXW7 HSPA4L IKZF3 ACSM6 KIF14 ZNF775 EFNA5 ASXL1 ZDHHC14 ZMIZ1 PADI2 NAGK MARCKS NKRF PLEKHF1 PAQR8 CHRNA1 STK24 QPCTL NBPF1 BICDL1 RPRD1B PTP4A3 COQ2 BMP4 DGKG HPCAL1 ANKRD1 PELI1 ATP2B4 LIPH SSBP4 SLFN11 TUBD1 SSPN CIRBP SNAI2 ARHGAP10 RNASEH2B COL15A1 CD69 SCARB2 CUX1 PDE4A IL10 IL21R PMVK OFD1 LRRK2 GAL3ST2 GDPD5 GPR68 CAPN2 VOPP1 NLRP3 RASA2 FIBCD1 MAP3K14 PIP4K2A TRPV2 PCBP3 LDLR ODF1 NOS1AP OGDH HDDC3 EVL ARMC9 SMIM36 FKBP5 NKPD1 TMEM242 PISD DNAH1 TNFSF10 RAPGEF2 KIF26B AQP3 TMEM61 ID2 ATAD3A DENND3 SAP30BP TMEM130 COMP DUSP22 IRF1 NIPAL1 OAZ2 ERCC6 TOB1 CTSH SIPA1L3 VASP ANP32A HAPSTR1 CHI3L2 GOLM2 INPP5D GLDC ANKRD46 STK17A GPT2 SLC6A9 HNRNPLL AFF1 ICAM5 LDLRAD2 ARF6 TP53I11 RGS1 GPR35 SYTL3 WEE1 DCAF12 ST7 TRIB1 BEND6 CDCA7 ENTPD1 PRKDC NBEAL2 ZFTRAF1 FARS2 SPATA3 RRP36 ASB2 PDCD4 ZBTB32 RSPH1 PRKCQ STAMBPL1 SEMA4A BSPRY SGK1 GNA13 UTP11 COX20 ASMTL ABHD2 ENSA PIK3C2B MYO5C TMEM198 TRERF1 ICA1 CSMD3 S1PR1 NRM TSPAN5 NIPSNAP3B MTFP1 VARS1 GJA10 TCF7 BHLHE40 PTTG2 NFKBIA BCL10 SMNDC1 CUBN CTSV CCND2 RTTN SCAMP2 TMEM184B FLNB RNF34 CDH23 COMMD1 DAGLA PRKAR1A SLC41A2 SLC15A4 FAM161A CREBRF CACNA1D RAB27A FNBP1L TIAM1 PTPA SEC14L1 C1orf105 ILF3 ACOT7 PDPK1 BMAL2 HOMER3 INPP5F GRB7 DMAC1 FADS2 AGMAT HRH1 HS1BP3 CAND1 JARID2 PNMA1 VASH2 TTLL12 PLEKHG5 SCUBE2 SIK1 EMID1 ACVR1B HKDC1 PRDM10 FGF2 CD226 KLF9 HERPUD2 NOL11 MRC2 BUB3 SLC7A14 CUL1 FOS TNFSF11 PDE3B PRAG1 SEMA4D TMEM156 WDR36 EPS15L1 LETM1 OLIG1 CSNK1E RGCC LAPTM4B KRT8 RNF19A HSPH1 CD180 DYRK2 CEBPB BRSK1 MYB COMMD10 ALPK2 LSP1 CAB39 CXXC1 PPID JADE2 LRRC26 SDC3 CRYBG1 SUB1 JAZF1 EIF4EBP3 C22orf23 BCR DYNLRB2 LRP5 MAML2 LHX2 ADAM19 PIM3 IFNGR2 EBI3 ADTRP ZFAT ZFAND6 RALGDS CARM1 FUCA2 MYO16 RFLNB DPF1 ZNF703 GPER1 PSTPIP1 NTSR1 SH3BP5 RNF169 OR1F1 MYCBP2 ZNF500 ENOSF1 RIC8B ERCC6L TNFSF13B H3-5 S1PR2 CLEC11A DMRT1 SRCIN1 SMYD3 PCBP1 KIAA0040 TLCD3A MS4A15 PVRIG NUCB2 ANGPTL4 PTGIS MINPP1 BATF3 NCR3LG1 GALNT2 CXCL13 DHRS7B INSM2 MAST4 NEDD9 PDCD1LG2 PTGES2 CD83 IRF2 AAGAB ACTR3 CRADD MTSS2 PKM FAM53B DEPDC1 GAS2L1 B3GNT2 RCN1 SLC19A1 TMX1 PTMS MKX SLC7A11 CHST2 ATP2B1 GNA15 RNF144B COCH USP12 UBE2Z CILP2 REXO5 PRXL2B SRGAP1 WWOX ITGA4 PDXK NUB1 HDAC9 TNFRSF17 AACS PPIAL4F FBH1 ZBTB17 RAB11A GFI1 PCDHGC5 SACK1D ISCU MAP6 TRAF2 CBFA2T3 HMGB3 UST ETS1 CIBAR2 KCNS2 APOBEC3H BCAT1 HGFAC NEK6 SH2B2 KREMEN1 TRABD2A NOC4L RFFL JAK1 ATP1A1 SLC27A5 RDX SIRPA TYMS SFMBT2 CHSY1 TMEM154 ACHE DNAJB5 SOX4 CTSB HBEGF ZBTB10 RIN1 SLA HIP1 CCDC14 BBC3 SLC5A5 SIRAL2 APBB1IP WDFY1 RPL39 PCYT1A RACK1 CELF5 WASF2 AGK SLC43A1 MEIS3 PPAN TASOR2 CEACAM16 TSPAN14 STK3 ACSL6 RHEB BCL11A ULBP2 NCK2 IL27 CASP7 PLCG2 TYW1 REV3L SLC12A5 CCDC80 CPD CFAP99 MRPS23 PIP5K1C OR2AJ1 MAP3K13 PARP15 CCDC68 STK39 EVI5L SERPINH1 CTNNB1 LYPLA2 RIPOR2 SGPP2 LRIG1 TNFRSF8 MPG CD22 CCND1 ADAMTS12 NIPAL2 RGS3 PDGFA BMF HSD17B12 NT5C1A VANGL2 PVALEF SEPHS2 MLKL SDK1 CD44 GATAD2B MIMS1 HIPK2 FARP2 BOD1L2 UPP1 ZNF629 TPRG1 SH3RF1 FAM117B TLE3 NFKBIZ SPSB1 LONRF3 NFE2L3 GJA3 ARL4C MRAS SPARC APOBEC3A SRGN MCM3 PTAFR VWCE SATB1 AMFR ATXN1 TFDP1 XXYLT1 CISH DHRS3 C17orf113 AGO2 EFCAB9 STEAP3 PALM2AKAP2 EPCAM C1GALT1 PRR7 BCOR KCNA2 NAIF1 PLPP6 SPON2 MAP1S SMIM12 WNT1 TMEM121 PMAIP1 ATP13A1 SCNN1B TTI1 CLDN20 MRPS6 GPR174 PANK2 CABLES1 SHCBP1 IRF5 TXN APLP1 SLC43A3 NAB2 IL12B CLIC5 SP3 PSMD14 INTS7 AGPS TNNI3 MUC17 ZBTB8A CCR1 LPXN NTN1 NDUFV2 TNFAIP8 GDF15 IQGAP2 UBAC2 RABGGTA GPR137B TNFAIP3 MEAK7 LY9 IKBKG PMF1-BGLAP GCSAM MANBA CDC42EP3 FOXK2 UTRN FGR NFAT5 MFAP5 SARAF MUC12 FASTKD1 CFAP263 ELOA WNT16 MINDY4 RRM1 COA7 SGPP1 KCNN3 LMNB1 TNIP1 TRIM2 RGS9 ANXA11 SLC25A46 C21orf91 ATF3 IRF8 LYL1 LRRC8E ZFP36L1 PON2 FTL CNTNAP1 TRAF3 KLHL6 SSU72L5 LHFPL2 CX3CL1 TLR10 HOXC8 CADM1 TRIP12 DNASE1L3 ATP6V1C2 OR2B11 UBE2G1 SUN1 MYLK4 SLC38A8 SGCD TMEM243 MED13 KLHL42 TRADD FXYD2 ROPN1L TMEM37 SIGLEC8 NR3C1 SUSD6 SLC9A1 POU3F4 SAP30L SHQ1 MAN1C1 RPA3 SSR3 STK40 CORO6 PILRA CD86 GPR31 TLR4 MRPL36 PCMTD2 TMCC3 IKZF2 ABCA6 NFKBIL1 KLK15 TANK TOM1 LBH TAGAP DOCK2 MAP3K6 LAMP3 ASCL4 TOX2 ZYG11A GABRR2 EGR3 PDE4B ACYP2 SPC25 LRRC20 ZC3H12C TMEM158 TRAPPC12 LMO4 MGAT5 DNAJC12 CCDC167 SLC8A3 FCRL4 ST3GAL4 SERPINB6 MPC1 MAPK15 CLINT1 DLX2 FNIP2 PFKFB3 TJP2 AQP5 SCARB1 DUSP10 FYRD1 DMAC2L RBM47 ARHGAP25 SMIM14 ZDHHC21 ABI2 THUMPD2 SDCBP PAX3 ZZEF1 VGLL4 DYNLT4 RNF19B CORO7 F2R EPB41L4A UCK2 TMPRSS6 UBE2E1 TPRA1 PLPP2 B3GNT5 PTTG1 HJV VCPKMT PDSS1 SAMD4A BCL7A C2CD4A ACVR2B MYCBPAP NME8 TOPBP1 TMEM181 KLF3 OR6S1 BCL2A1 PRKAB2 AUH EML6 STRIP2 SLC35A2 NEIL3 FNDC3B COPS8 ATP23 B4GALT2 SRMS MAPK6 FYN TBCEL GTF3C6 SLC52A1 UBASH3A GATA5 SIPA1L1 EPHB1 OLFM2 REL MYC ERCC4 PLEKHA3 TNFRSF21 POLA1 SORL1 SYNCRIP EIF2D CFAP157 EHD1 GCH1 HECTD4 CDCA7L MTMR3 ARRDC2 DDX10 TPT1 PNMA2 CCL22 BASP1 IL2RA GPR18 FOXC1 ABR PARVB HNF1B TCTN1 SPIB GPR4 IL1R1 CTBP2 SP4 IFITM3 SPATA7 PREX1 CD5 MKLN1 TGIF1 ARL14EP IDI2 SLC43A2 RASA3 UGCG MB21D2 ANKH PTK2B C1orf216 QRFP MAP4K1 MPEG1 CD164 TLNRD1 DPP7 CPEB3 ADAMTS6 ARID5A BICD1 SLC7A4 TNK2 RFC3 JUND RRM2B GSTP1 LIPI OTP VPS26C BCAS1 POC5 IER2 THBS4 PALM NUBP1 CLEC16A KIF6 MCPH1 MYO1E TET2 KIF13B XCR1 PPM1M ZMIZ2 ACSL1 SPIDR SPAG16 DEK SH3TC1 MAN1A1 IFIT3 TNFRSF11B ZNF250 KIF4A FUT8 ALOXE3 H3C12 SELPLG SCYL1 MYO7B CD53 ADO NIPA1 MSX1 FKTN CD9 AUTS2 PFKM SPACA1 GK EIF1
